Paper: PMC12422824 (part 1 of 6)
Source: Rummagene, which extracts columns of genes from supplementary tables. Genes are given as human symbols even where the study used another organism, and not in the table's order.

Column: aging-17-8-206292-s003.xls-Table_S2a-Unnamed_1
Genes (2028): A1BG A2M AARS1 ABCB4 ABCB6 ABCC1 ABCC3 ABCC4 ABCE1 ABHD14A ABHD14B ABHD16A ABI1 ABI3BP ABLIM1 ABRACL ACAN ACE ACHE ACLY ACO1 ACP1 ACP2 ACP5 ACSL1 ACSL4 ACTB ACTG1 ACTN1 ACTN4 ACTR1A ACTR1B ACTR2 ACTR3 ACVR1 ADAM10 ADAM15 ADAMDEC1 ADAMTS13 ADAMTSL2 ADAMTSL4 ADCY6 ADD1 ADD2 ADD3 ADGRD1 ADGRF5 ADGRG1 ADGRG6 ADGRL4 ADH4 ADH5 ADIPOQ ADISSP ADPGK ADRA2A ADRM1 ADSL AFG2B AFM AGR3 AGRN AGT AHCY AHCYL2 AHNAK AHSG AIDA AIMP1 AIP AK1 AKAP12 AKAP19 AKR1A1 AKR7A2 ALAD ALB ALCAM ALDH16A1 ALDH1A1 ALDH9A1 ALDOA ALDOB ALDOC ALOX12 ALOX5 ALPI ALPL AMBP AMDHD2 AMOTL1 AMPD2 AMPD3 AMY1A AMY2A AMY2B ANG ANGPT1 ANGPTL2 ANGPTL3 ANGPTL6 ANGPTL8 ANK1 ANKFY1 ANKRD28 ANO6 ANPEP ANTXR1 ANTXR2 ANXA1 ANXA11 ANXA2 ANXA3 ANXA4 ANXA5 ANXA6 ANXA7 AOC3 AP1B1 AP1M1 AP2A1 AP2B1 AP2M1 AP2S1 AP3B1 APCS APEH APLP1 APMAP APOA1 APOA2 APOA4 APOA5 APOB APOBR APOC1 APOC3 APOC4 APOD APOE APOF APOH APOL1 APOL2 APOM APP APPL1 APPL2 APRT AQR ARCN1 ARF4 ARF6 ARFGEF2 ARG1 ARHGAP1 ARHGAP17 ARHGAP18 ARHGAP4 ARHGAP45 ARHGAP6 ARHGDIA ARHGDIB ARHGEF7 ARL6IP5 ARL8B ARMC8 ARMH4 ARPC1A ARPC1B ARPC2 ARPC3 ARPC5 ARRB1 ARRDC1 ARSG ART4 ASAP1 ASAP2 ASL ASPDH ASPN ASS1 ATG9A ATIC ATL3 ATP1A1 ATP1B2 ATP1B3 ATP2A2 ATP2A3 ATP2B4 ATP2C1 ATP5F1A ATP5F1B ATP6AP1 ATP6AP2 ATP6V0A1 ATP6V0D1 ATP6V1A ATP6V1B2 ATP6V1D ATP6V1E1 ATP7A ATRN AZGP1 AZU1 B2M B3GNT2 B3GNT5 B3GNT8 BABAM2 BAIAP2 BANF1 BASP1 BAX BCAM BCAP31 BCHE BGN BHMT BID BIN2 BKGD BLMH BLTP2 BLVRA BLVRB BMP1 BOLA2 BPGM BPIFB1 BRK1 BROX BSG BST1 BST2 BTD BTK BTN3A2 C16orf54 C1QA C1QB C1QC C1QTNF3 C1QTNF5 C1QTNF9 C1R C1RL C1S C1orf116 C1orf198 C1orf56 C2 C3 C4A C4B C4BPA C4BPB C5 C5AR1 C6 C7 C8A C8B C8G C9 CA1 CA11 CA2 CA4 CAB39 CACNA2D1 CAD CADM1 CALCOCO1 CALCRL CALD1 CALHM5 CALML5 CALR CAMK1 CAMK2B CAMK2D CAMK2G CAMP CAND1 CANX CAP1 CAPN1 CAPN2 CAPN5 CAPNS1 CAPZA1 CAPZA2 CAPZB CARM1 CASP14 CASP3 CASP6 CASS4 CAST CAT CAVIN2 CBR1 CCAR2 CCDC142 CCDC91 CCL18 CCL24 CCL5 CCM2L CCN2 CCN5 CCRL2 CCS CCT2 CCT3 CCT4 CCT5 CCT6A CCT7 CCT8 CD101 CD109 CD14 CD151 CD163 CD177 CD2 CD226 CD247 CD248 CD27 CD2AP CD34 CD36 CD37 CD38 CD3D CD3E CD4 CD40 CD44 CD46 CD47 CD48 CD5 CD53 CD55 CD58 CD59 CD5L CD6 CD69 CD81 CD82 CD84 CD8A CD9 CD93 CD99 CD99L2 CDA CDC37 CDC42 CDC42BPB CDC42SE1 CDC50A CDH1 CDH13 CDH19 CDH23 CDH5 CDHR2 CDHR5 CDSN CEACAM1 CEACAM8 CELA2A CELF2 CELSR1 CELSR2 CEMIP CES1 CES2 CETP CFD CFH CFHR1 CFHR2 CFHR3 CFHR4 CFHR5 CFI CFL1 CFP CHAMP1 CHL1 CHMP1A CHMP2A CHMP2B CHMP4B CHMP5 CHMP6 CHP1 CHST13 CIB1 CIDEB CILP CILP2 CKAP5 CKB CKMT1A CLCA1 CLCN3 CLDN3 CLEC11A CLEC1B CLEC3B CLIC1 CLIC4 CLINT1 CLIP1 CLIP2 CLTA CLTB CLTC CLU CMIP CMPK1 CNDP1 CNDP2 CNN2 CNOT1 CNOT12 CNP CNPY3 CNPY4 CNTN1 CNTN3 COG4 COL11A2 COL12A1 COL14A1 COL15A1 COL16A1 COL18A1 COL1A1 COL1A2 COL28A1 COL2A1 COL3A1 COL4A1 COL4A2 COL4A5 COL5A1 COL5A2 COL6A1 COL6A2 COL6A3 COL6A5 COL6A6 COLEC10 COLEC11 COMP COMT COPA COPB1 COPB2 COPE COPS2 COPS4 COPS6 COPZ1 CORO1A CORO1B CORO1C COTL1 CP CPB2 CPN1 CPN2 CPNE1 CPNE2 CPNE3 CPPED1 CPQ CPS1 CPSF1 CR1 CR2 CRHBP CRIP2 CRISP3 CRISPLD2 CRK CRKL CRLF3 CRP CRTAC1 CRYZL1 CS CSE1L CSF1 CSK CSNK2A1 CSNK2A2 CSNK2B CSPG4 CSRP1 CST3 CSTB CTBS CTDSP1 CTNNA1 CTNND1 CTPS1 CTSA CTSB CTSC CTSD CTSF CTSG CTSH CTSS CTSW CTSZ CTTN CUL2 CUL3 CUTA CXCR4 CYB5R3 CYBRD1 CYCS CYFIP1 CYFIP2 CYRIB CYTH2 DAAM1 DAB2 DAGLB DAPP1 DARS1 DBH DBI DBNL DCAF7 DCD DCN DCTN1 DCTN2 DCTN3 DCTN4 DCXR DDAH2 DDB1 DDI2 DDOST DDX3X DEF6 DEFA1 DENND3 DENR DERA DHX40 DHX9 DIAPH1 DIP2B DMBT1 DMKN DMTN DNAJA1 DNAJA2 DNAJB2 DNAJB4 DNAJC13 DNAJC3 DNAJC7 DNASE1 DNM1 DNM1L DNM2 DNPEP DNPH1 DOCK10 DOCK5 DOCK8 DOK1 DOK2 DOK3 DPM3 DPP3 DPP4 DPYSL2 DSC1 DSG1 DSG2 DSP DSTN DUSP3 DYNC1H1 DYNC1I2 DYNC1LI1 DYNLL1 EBI3 ECE1 ECM1 ECM2 EEA1 EEF1A2 EEF1D EEF1G EEF2 EFEMP1 EFEMP2 EFNB1 EFR3A EHD1 EHD3 EHD4 EIF2S1 EIF2S3 EIF3A EIF3B EIF3D EIF3E EIF3H EIF3I EIF3K EIF3L EIF4A1 EIF4A2 EIF4G1 EIF5A ELMO1 ELOC EMILIN1 EMILIN2 EMILIN3 EML2 EML3 ENDOD1 ENG ENO1 ENO2 ENPEP ENPP7 ENTPD5 EPB41 EPB41L2 EPB41L3 EPB42 EPHX1 EPS15 EPS15L1 EPS8 EPX ERAP1 ERBIN ERMAP ERN1 ERP44 ESAM ESD ESYT1 ESYT2 ETF1 EVA1B EVL EXOC1 EXOC7 EXOSC2 EXTL2 EZR F10 F11 F11R F12 F13A1 F13B F2 F2R F5 F7 F8 F9 FABP4 FABP5 FAH FAHD2A FAM120A FAM151A FAM177A1 FAM180A FAM20C FAM234A FAM234B FAM3C FAP FARSA FASN FAT1 FAT2 FAT4 FBLN1 FBLN2 FBLN7 FBN1 FCAMR FCER1G FCGBP FCGR3A FCGR3B FCMR FCN1 FCN2 FCN3 FCRL5 FDPS FERMT3 FETUB FGA FGB FGD3 FGFBP2 FGG FGL1 FGL2 FHIP1B FHIP2A FHL1 FHOD1 FKBP15 FKBP1A FKBP3 FLG FLG2 FLII FLNA FLOT1 FLOT2 FN1 FN3K FNBP1L FOLH1 FOLR2 FREM2 FRMD4B FSCN1 FSTL1 FTH1 FTL FYB1 FYN G6PD GABARAPL2 GALC GALE GALK1 GALNT2 GANAB GAPDH GAPVD1 GBE1 GC GCA GCSAML GDF2 GDI1 GDI2 GET4 GFM2 GFUS GGA1 GGH GGT1 GGT5 GIMAP4 GIPC1 GIT1 GLG1 GLIPR2 GLO1 GLOD4 GLRX GLUD1 GLUL GMDS GMFG GMPPA GMPPB GMPR GMPR2 GNA13 GNAI2 GNAI3 GNAQ GNAS GNAZ GNB1 GNB2 GNB4 GNB5 GNG10 GNG11 GNG12 GNG2 GNG5 GNG7 GNL1 GNPDA2 GNPTG GOLGA3 GOLGA4 GOLGA7 GOLM1 GOLM2 GP1BA GP1BB GP5 GP6 GP9 GPC1 GPC4 GPI GPLD1 GPRC5B GPRC5C GPS1 GPT GPX1 GPX3 GPX4 GRAP2 GRB2 GRHPR GRIPAP1 GRK2 GRK5 GRK6 GRN GSDMA GSK3B GSN GSPT1 GSR GSS GSTM3 GSTO1 GSTP1 GTF3C3 GTPBP2 GZMM H1-5 H2AC21 H4C1 H6PD HABP2 HAMP HAPLN1 HARS1 HBA1 HBA2 HBB HBD HBG1 HBG2 HBM HBQ1 HCLS1 HDAC6 HDGF HDHD2 HEBP2 HECTD3 HECTD4 HEG1 HGFAC HGS HHIP HLA-A HLA-B HLA-C HLA-DPB1 HLA-DRB1 HLA-DRB3 HLA-E HMCN1 HMCN2 HMGB1 HNRNPA1 HNRNPA2B1 HNRNPC HNRNPH1 HNRNPK HNRNPU HOOK3 HP HPN HPR HPRT1 HPSE HPX HRG HRNR HSD17B4 HSP90AA1 HSP90AB1 HSP90B1 HSPA4 HSPA5 HSPA8 HSPA9 HSPB1 HSPD1 HSPE1 HSPG2 HTATIP2 HTRA1 HTT HUWE1 HYAL1 HYOU1 IARS1 ICAM1 ICAM2 ICAM3 IDH1 IFI35 IGF2 IGF2BP2 IGF2BP3 IGF2R IGFALS IGFBP2 IGFBP3 IGFBP4 IGFBP5 IGFBP6 IGFBP7 IGL IGLL1 IGLL5 IGSF8 IHH IKBKG IL18 IL1RAP IL6R IL6ST ILK IMPDH2 INF2 INHBC INHBE INPP5A INPP5D INSR IPO5 IPO7 IPO9 IQGAP1 IQGAP2 ISLR ISOC1 IST1 ITGA1 ITGA11 ITGA2 ITGA2B ITGA3 ITGA4 ITGA5 ITGA6 ITGA7 ITGAL ITGAM ITGAV ITGB1 ITGB2 ITGB3 ITGB5 ITIH1 ITIH2 ITIH3 ITIH4 ITIH5 ITLN1 ITM2B JAG1 JAK1 JAK2 JAM3 JCHAIN JMJD6 KALRN KANK2 KCNAB2 KCNN4 KCTD12 KEL KIAA0513 KIAA1549 KIF2A KIF5B KLKB1 KMT2C KNG1 KPNB1 KPRP KRAS KRT1 KRT10 KRT14 KRT16 KRT17 KRT2 KRT33A KRT33B KRT36 KRT5 KRT6A KRT6B KRT72 KRT77 KRT78 KRT8 KRT82 KRT9 KRTDAP KTN1 L1CAM LAMA2 LAMA3 LAMA4 LAMA5 LAMB1 LAMB2 LAMB3 LAMC1 LAMC2 LAMC3 LAMP1 LAMP2 LAMTOR1 LAMTOR3 LAMTOR4 LAMTOR5 LAP3 LASP1 LBP LCAT LCK LCN2 LCP1 LCP2 LDHA LDHB LDLR LDLRAP1 LECT2 LFNG LGALS1 LGALS3 LGALS3BP LGALS7 LGALS9 LGALSL LGMN LHFPL2 LIMS1 LIN54 LIPC LIPG LMAN1 LMAN2 LMNA LMNB1 LNPEP LOC102723407 LOC102724971 LPA LPL LPP LRBA LRCH4 LRG1 LRP1 LRRC32 LRRC57 LRRFIP1 LRSAM1 LSM3 LSP1 LSR LTA4H LTB4R LTBP1 LTF LUM LXN LY6G6F LY96 LYN LYPLA2 LYPLAL1 LYVE1 LYZ M6PR MACF1 MADCAM1 MADD MAGED2 MAGI2 MAMDC2 MAN1A1 MAN2A1 MAN2A2 MAN2C1 MANF MAP1A MAP2K2 MAP3K5 MAP3K7 MAPK1 MAPK14 MAPRE1 MAPRE2 MARCHF8 MARCKS MARCKSL1 MARCO MASP1 MASP2 MAT2A MATN2 MAVS MBL2 MBLAC2 MBP MCAM MDH1 MDH2 MEGF10 MEGF8 MEP1A MET METRNL MFAP4 MFAP5 MFGE8 MGAM MGAT1 MGAT4B MGLL MGP MIF MINDY1 MINPP1 MLEC MLST8 MME MMP14 MMP2 MMP9 MMRN1 MMRN2 MNAT1 MOGS MPL MPO MPP1 MPRIP MPST MRC1 MRC2 MSN MSRA MST1 MTAP MTCH2 MTHFD1 MTPN MTSS1 MTTP MUC1 MUC16 MUC2 MUC5AC MUC5B MUC6 MUCL1 MVB12B MVP MXRA5 MYBBP1A MYCBP2 MYCT1 MYDGF MYH9 MYL4 MYL6 MYL9 MYLK MYO18A MYO1C MYO1F MYO1G MYO5A MYOC NACA NADSYN1 NAGLU NAP1L1 NAP1L4 NAPA NAPG NAPRT NARS1 NAXD NAXE NBEAL2 NCAM1 NCAN NCK2 NCKAP1 NCKAP1L NCKIPSD NCSTN NDRG1 NECTIN1 NECTIN2 NEDD4 NEK9 NEXN NHERF1 NHERF2 NHLRC2 NID1 NID2 NIF3L1 NIT1 NKX2-5 NME3 NOTCH1 NOTCH2 NOTCH3 NOTCH4 NOTUM NPC2 NPEPPS NPM1 NPTX1 NPTX2 NRAS NRBP1 NRGN NRP1 NSF NSFL1C NSUN5 NT5E NUCB1 NUCLEOLIN NUDCD2 NUDT5 NUMA1 NUMB OAF OAS3 OIT3 OLA1 OLFM1 OLFM2 OLFM4 OLFML3 OPLAH ORAI1 ORM1 ORM2 OSTF1 OTUB1 P2RX1 P3H1 P4HB PA2G4 PABPC1 PACS1 PACSIN2 PAFAH1B1 PAFAH1B2 PAICS PAK2 PARK7 PARP4 PARVB PCBP1 PCBP2 PCDH12 PCDH18 PCDHGC3 PCMT1 PCOLCE PCSK6 PCSK9 PCYOX1 PCYOX1L PDCD10 PDCD6 PDCD6IP PDE3A PDE5A PDGFA PDGFB PDGFRB PDIA3 PDIA4 PDIA5 PDIA6 PDLIM1 PDLIM5 PDLIM7 PDS5B PEAR1 PEBP1 PECAM1 PEF1 PEPD PF4 PF4V1 PFDN1 PFDN6 PFKL PFKM PFKP PFN1 PGAM1 PGD PGK1 PGLS PGLYRP1 PGLYRP2 PGM1 PGRMC1 PGRMC2 PHB1 PHB2 PI16 PI4K2A PI4KA PIGR PIK3CB PIN1 PIP PIP4K2A PITHD1 PKD1 PKHD1L1 PKLR PKM PKN1 PLA2G12B PLA2G4A PLA2G7 PLAT PLCB3 PLCB4 PLCD1 PLEC PLEK PLEKHF2 PLEKHO2 PLG PLIN1 PLIN4 PLOD1 PLP2 PLPBP PLS3 PLSCR1 PLTP PLVAP PLXDC1 PLXDC2 PLXNA4 PLXNB1 PLXNB2 PLXNB3 PM20D1 PMVK PNP PODXL POLD2 PON1 PON3 POSTN PPA1 PPBP PPIA PPIB PPID PPM1A PPM1F PPM1L PPP1CA PPP1CB PPP1R12A PPP1R14A PPP2R1A PPP2R2A PPP3CA PPP3R1 PPP6C PPP6R1 PRDX1 PRDX2 PRDX4 PRDX5 PRDX6 PRG2 PRG3 PRG4 PRKAA1 PRKACA PRKACB PRKAR1A PRKAR2B PRKCA PRKCB PRKCD PRKCQ PRKCSH PRKDC PRKG1 PRMT5 PRNP PROC PROCR PROS1 PROSER2 PROZ PRPS1 PRPS2 PRPSAP1 PRPSAP2 PRSS23 PRSS3 PRSS56 PRTN3 PRUNE1 PSAP PSMA1 PSMA2 PSMA3 PSMA4 PSMA5 PSMA6 PSMA7 PSMB1 PSMB10 PSMB2 PSMB3 PSMB4 PSMB5 PSMB6 PSMB7 PSMB9 PSMC1 PSMC2 PSMC3 PSMC4 PSMC5 PSMC6 PSMD1 PSMD10 PSMD11 PSMD12 PSMD13 PSMD14 PSMD2 PSMD3 PSMD4 PSMD5 PSMD6 PSMD7 PSMD9 PSME1 PSME2 PSTPIP2 PTBP1 PTGDS PTGES3 PTGFRN PTGS1 PTK2B PTMA PTPN11 PTPN12 PTPN23 PTPN6 PTPN7 PTPRA PTPRB PTPRC PTPRCAP PTPRF PTPRG PTPRJ PTPRS PTPRZ1 PTTG1IP PTX3 PURA PXDN PXDNL PYCR3 PYGB PYGL PYGM PZP QNG1 QSOX1 RAB10 RAB11B RAB13 RAB14 RAB18 RAB1A RAB1B RAB21 RAB27B RAB2A RAB31 RAB32 RAB33A RAB35 RAB37 RAB38 RAB3GAP1 RAB4A RAB4B RAB5A RAB5B RAB5C RAB6A RAB6B RAB7A RAB8A RAB8B RABAC1 RABEP1 RABIF RAC1 RAC2 RACK1 RAD23B RALA RALB RALGAPB RAN RANBP1 RANBP10 RAP1A RAP1B RAP1GAP2 RAP1GDS1 RAP2B RARRES2 RARS1 RASA1 RASA3 RASAL3 RASGRP2 RBP4 RDH11 RDX RECK REEP5 REEP6 RELL1 RELN RENBP RETN RFFL RGCC RGS10 RGS18 RGS19 RGS6 RHAG RHBDF2 RHOA RHOC RHOF RHOG RHOV RIPOR2 RIPOR3 RNASE4 RNF11 RNF123 RNF213 RNH1 RO60 ROCK1 ROCK2 RP2 RPA1 RPIA RPL11 RPL12 RPL13 RPL13A RPL14 RPL18 RPL18A RPL3 RPL30 RPL35A RPL38 RPL4 RPL6 RPL7 RPL7A RPL8 RPLP1 RPLP2 RPN1 RPS12 RPS13 RPS16 RPS18 RPS2 RPS20 RPS21 RPS23 RPS29 RPS3 RPS3A RPS4X RPS5 RPS6 RPS7 RPS8 RPSA RRAS RRBP1 RSU1 RTCB RTN4 RUFY1 RUNDC3A RUVBL1 RUVBL2 S100A10 S100A11 S100A12 S100A4 S100A6 S100A7 S100A8 S100A9 S100P SAA1 SAA2 SAA2-SAA4 SACM1L SAMD14 SAR1A SBSN SCAMP2 SCARF1 SCCPDH SCGB3A1 SDCBP SDF4 SDK1 SDK2 SEC13 SEC31A SELE SELENBP1 SELL SELP SELPLG SEMA7A SEPTIN11 SEPTIN5 SEPTIN6 SEPTIN7 SEPTIN9 SERBP1 SERPINA1 SERPINA10 SERPINA11 SERPINA3 SERPINA4 SERPINA5 SERPINA6 SERPINA7 SERPINB1 SERPINB3 SERPINB6 SERPINB9 SERPINC1 SERPIND1 SERPINE2 SERPINF1 SERPINF2 SERPING1 SFN SFTPB SFTPD SH3BGRL SH3BGRL2 SH3BGRL3 SH3GL1 SH3GLB1 SH3GLB2 SHBG SHMT1 SIGLEC7 SIL1 SIPA1 SKAP2 SLA2 SLC11A2 SLC1A5 SLC22A23 SLC25A5 SLC29A1 SLC2A1 SLC2A3 SLC2A4 SLC30A1 SLC38A10 SLC38A5 SLC3A2 SLC43A1 SLC44A1 SLC44A2 SLC45A1 SLC4A1 SLC6A4 SLC7A1 SLC7A5 SLFN14 SMIM1 SMTN SNAP23 SNAP29 SNCA SND1 SNED1 SNRPD3 SNTB1 SNX12 SNX17 SNX18 SNX3 SNX6 SOD1 SOD2 SOD3 SORD SORL1 SORT1 SPARC SPARCL1 SPCS2 SPECC1 SPN SPON1 SPP2 SPPL2A SPTA1 SPTAN1 SPTB SPTBN1 SQSTM1 SRC SRGN SRI SRM SSC4D SSC5D ST13 ST14 ST3GAL6 ST6GAL1 ST6GALNAC1 ST8SIA4 STAB1 STAB2 STAM STAT3 STAT5B STEAP3 STIP1 STK10 STK24 STK26 STK38 STK4 STOM STRAP STRN STUB1 STX11 STX12 STX4 STX6 STX7 STX8 STXBP1 STXBP2 STXBP3 STXBP5 SULT1A1 SUSD1 SUSD3 SVEP1 SVIP SYK SYTL4 TAGLN2 TALDO1 TAOK1 TAOK3 TARDBP TBCA TBCB TBCD TBXA2R TBXAS1 TC2N TCP1 TDRP TEK TESC TF TFF3 TFG TFPI TFRC TG TGFB1 TGFB1I1 TGFBI TGM2 TGM3 THBS1 THBS2 THBS3 THBS4 TIMP1 TIMP3 TIPE2 TJP2 TKFC TKT TLN1 TLN2 TM9SF2 TMC6 TMC8 TMED10 TMEM109 TMEM212 TMEM9 TMEM9B TMOD1 TMOD3 TMSB10 TMSB4X TNC TNFAIP8 TNFSF10 TNIK TNN TNPO1 TNXB TOR3A TP53I3 TPI1 TPM1 TPM2 TPM3 TPM4 TPP1 TPP2 TPT1 TRAF6 TREML1 TRIM21 TRIM25 TRIM58 TRIOBP TRPC4AP TRPC6 TSC22D3 TSC22D4 TSG101 TSKU TSN TSPAN14 TSPAN15 TSPAN18 TSPAN2 TSPAN32 TSPAN33 TSPAN9 TTN TTR TTYH3 TUBA1A TUBA1B TUBA1C TUBA4A TUBA8 TUBB TUBB1 TUBB3 TUBB4B TUBG1 TUBGCP2 TUFM TWF2 TXN TXNDC5 TXNL1 TXNRD1 TYMP TYW5 UACA UBA1 UBA7 UBASH3B UBE2L3 UBE2N UBE2O UBE2V1 UBE2V2 UBL4A UBR4 UBXN6 UFC1 UFM1 UGGT1 UGP2 UMOD UNC13D UNC45A UPF1 UROD USP14 USP15 USP47 USP8 USP9X UTRN VAMP7 VAMP8 VAPA VAPB VARS1 VASN VASP VAT1 VAV1 VCAM1 VCAN VCL VCP VIM VNN1 VNN2 VPS11 VPS13C VPS16 VPS18 VPS26B VPS28 VPS29 VPS35 VPS37B VPS37C VPS45 VPS4B VSIR VTA1 VTI1B VTN VWA5A VWF WARS1 WAS WASF2 WDFY1 WDR1 WDR13 WDR26 WDR36 WDR37 WDR44 WDR81 WDR91 WDSUB1 WNK1 XPNPEP1 XPNPEP2 XPO1 XPO7 YARS1 YES1 YWHAB YWHAE YWHAG YWHAH YWHAQ YWHAZ ZC3HAV1 ZNF185 ZNF621 ZYX ZZEF1

Column: aging-17-8-206292-s003.xls-Table_S2b-Unnamed_1
Genes (1686): A1BG A2M AARS1 ABCB4 ABCB6 ABCC1 ABCC4 ABCE1 ABHD14B ABHD16A ABI1 ABI3BP ABRACL ACAN ACE ACHE ACLY ACO1 ACP1 ACP5 ACSL4 ACTB ACTN1 ACTN4 ACTR1A ACTR1B ACTR2 ACTR3 ACVR1 ADAM10 ADAMDEC1 ADAMTS13 ADAMTSL2 ADAMTSL4 ADCY6 ADD1 ADD2 ADD3 ADGRF5 ADGRG1 ADGRG6 ADGRL4 ADH4 ADH5 ADIPOQ ADSL AFM AGR3 AGRN AGT AHCY AHCYL2 AHNAK AHSG AIDA AIP AK1 AKAP12 AKAP19 AKR1A1 AKR7A2 ALAD ALB ALCAM ALDH16A1 ALDH1A1 ALDH9A1 ALDOA ALDOB ALDOC ALOX12 ALPI ALPL AMBP AMDHD2 AMOTL1 AMPD2 AMY1A ANG ANGPT1 ANGPTL2 ANGPTL3 ANGPTL6 ANGPTL8 ANK1 ANKFY1 ANKRD28 ANO6 ANPEP ANTXR1 ANTXR2 ANXA1 ANXA11 ANXA2 ANXA3 ANXA4 ANXA5 ANXA6 ANXA7 AOC3 AP1B1 AP1M1 AP2A1 AP2B1 AP2M1 APCS APEH APLP1 APMAP APOA1 APOA2 APOA4 APOA5 APOB APOBR APOC1 APOC3 APOC4 APOD APOE APOF APOH APOL1 APOL2 APOM APP APPL2 APRT ARCN1 ARF4 ARG1 ARHGAP1 ARHGAP17 ARHGAP18 ARHGAP45 ARHGAP6 ARHGDIA ARHGDIB ARHGEF7 ARL8B ARPC1B ARPC2 ARPC3 ARPC5 ARRB1 ARRDC1 ARSG ASAP1 ASAP2 ASL ASPDH ASPN ASS1 ATIC ATL3 ATP1A1 ATP1B3 ATP2A2 ATP2A3 ATP2B4 ATP2C1 ATP5F1A ATP5F1B ATP6AP1 ATP6AP2 ATP6V0A1 ATP6V0D1 ATP6V1A ATP6V1B2 ATP6V1E1 ATP7A ATRN AZGP1 AZU1 B2M B3GNT2 B3GNT5 B3GNT8 BAIAP2 BANF1 BASP1 BCAM BCAP31 BCHE BGN BHMT BID BIN2 BKGD BLMH BLVRA BLVRB BMP1 BOLA2 BPGM BPIFB1 BRK1 BROX BSG BST1 BST2 BTD BTK C16orf54 C1QA C1QB C1QC C1QTNF3 C1QTNF5 C1QTNF9 C1R C1RL C1S C1orf116 C1orf56 C2 C3 C4A C4B C4BPA C4BPB C5 C6 C7 C8A C8B C8G C9 CA1 CA11 CA2 CA4 CAB39 CACNA2D1 CAD CALCOCO1 CALD1 CALML5 CALR CAMK2B CAMK2D CAMP CAND1 CANX CAP1 CAPN1 CAPN2 CAPN5 CAPNS1 CAPZA1 CAPZA2 CAPZB CARM1 CASP14 CASP3 CASP6 CASS4 CAST CAT CAVIN2 CBR1 CCDC91 CCL24 CCM2L CCN2 CCN5 CCRL2 CCS CCT2 CCT3 CCT4 CCT5 CCT6A CCT7 CCT8 CD101 CD109 CD14 CD151 CD163 CD177 CD2 CD226 CD248 CD2AP CD34 CD36 CD37 CD38 CD4 CD40 CD44 CD46 CD47 CD48 CD5 CD55 CD58 CD59 CD5L CD6 CD69 CD81 CD84 CD8A CD9 CD99 CDA CDC37 CDC42 CDC42BPB CDC50A CDH1 CDH13 CDH19 CDH23 CDH5 CDHR2 CDHR5 CEACAM8 CELA2A CELF2 CELSR1 CEMIP CES1 CES2 CETP CFD CFH CFHR1 CFHR2 CFHR3 CFHR4 CFHR5 CFI CFL1 CFP CHL1 CHMP1A CHMP2A CHMP4B CHMP5 CHMP6 CHST13 CIB1 CIDEB CILP CILP2 CKAP5 CKB CKMT1A CLCA1 CLCN3 CLEC11A CLEC1B CLEC3B CLIC1 CLIC4 CLINT1 CLIP1 CLIP2 CLTA CLTB CLTC CLU CMIP CMPK1 CNDP1 CNDP2 CNN2 CNP CNPY3 CNTN1 CNTN3 COL12A1 COL14A1 COL15A1 COL16A1 COL18A1 COL1A1 COL1A2 COL28A1 COL2A1 COL3A1 COL4A1 COL4A2 COL4A5 COL6A1 COL6A2 COL6A3 COL6A5 COL6A6 COLEC10 COLEC11 COMP COPA COPB1 COPB2 COPS4 COPS6 CORO1A CORO1B CORO1C COTL1 CP CPB2 CPN1 CPN2 CPNE1 CPNE3 CPPED1 CPQ CPS1 CR1 CR2 CRHBP CRIP2 CRISP3 CRKL CRLF3 CRP CRTAC1 CRYZL1 CSK CSNK2A1 CSNK2A2 CSNK2B CSPG4 CSRP1 CST3 CSTB CTBS CTDSP1 CTNNA1 CTSA CTSB CTSD CTSF CTSG CTSH CTSS CTSW CTSZ CTTN CYB5R3 CYFIP1 CYRIB CYTH2 DAAM1 DAB2 DAPP1 DARS1 DBH DBI DBNL DCD DCN DCTN1 DCTN2 DCTN3 DCTN4 DCXR DDAH2 DDB1 DDI2 DDOST DDX3X DEF6 DEFA1 DENND3 DERA DHX9 DIAPH1 DMBT1 DMKN DMTN DNAJA2 DNAJB2 DNAJC13 DNAJC3 DNM1 DNM1L DNM2 DNPEP DOCK10 DOCK5 DOCK8 DOK1 DOK2 DOK3 DPM3 DPP3 DPP4 DPYSL2 DSC1 DSG1 DSG2 DSP DSTN DUSP3 DYNC1H1 DYNC1I2 DYNC1LI1 DYNLL1 ECE1 ECM1 ECM2 EEA1 EEF1D EEF1G EEF2 EFEMP1 EFEMP2 EFNB1 EFR3A EHD1 EHD3 EHD4 EIF2S1 EIF2S3 EIF3A EIF3B EIF3D EIF3E EIF3H EIF3I EIF3K EIF3L EIF4A1 EIF4G1 EIF5A ELMO1 EMILIN1 EMILIN2 EMILIN3 EML2 EML3 ENDOD1 ENG ENO1 ENO2 ENPEP ENTPD5 EPB41 EPB41L2 EPB42 EPS15 EPS15L1 EPS8 EPX ERAP1 ERBIN ERMAP ERP44 ESAM ESD ESYT1 ESYT2 EVL EXOC1 EXOC7 EXTL2 EZR F10 F11 F11R F12 F13A1 F13B F2 F5 F7 F8 F9 FABP4 FABP5 FAH FAM120A FAM151A FAM177A1 FAM20C FAM234A FAP FASN FAT1 FAT2 FAT4 FBLN1 FBLN2 FBLN7 FBN1 FCAMR FCER1G FCGBP FCGR3A FCGR3B FCN1 FCN2 FCN3 FCRL5 FDPS FERMT3 FETUB FGA FGB FGD3 FGFBP2 FGG FGL1 FGL2 FHIP2A FHL1 FHOD1 FKBP15 FKBP1A FKBP3 FLG FLG2 FLII FLNA FLOT1 FLOT2 FN1 FN3K FOLH1 FOLR2 FREM2 FRMD4B FSCN1 FSTL1 FTH1 FTL FYB1 FYN G6PD GABARAPL2 GALK1 GALNT2 GANAB GAPDH GAPVD1 GBE1 GC GCA GCSAML GDF2 GDI1 GDI2 GFUS GGH GGT1 GGT5 GIMAP4 GIT1 GLIPR2 GLO1 GLOD4 GLRX GLUD1 GLUL GMDS GMFG GMPPA GMPPB GMPR GMPR2 GNA13 GNAI2 GNAI3 GNAQ GNAS GNAZ GNB1 GNB2 GNB4 GNB5 GNG10 GNG11 GNG12 GNG2 GNG5 GNG7 GNPDA2 GNPTG GOLGA3 GOLGA4 GOLGA7 GOLM1 GP1BA GP1BB GP5 GP6 GP9 GPC1 GPI GPLD1 GPRC5B GPRC5C GPS1 GPX1 GPX3 GPX4 GRAP2 GRB2 GRHPR GRIPAP1 GRK5 GRK6 GRN GSK3B GSN GSPT1 GSR GSS GSTO1 GSTP1 GTPBP2 H1-5 H4C1 H6PD HABP2 HAPLN1 HARS1 HBA1 HBB HBD HBG1 HBQ1 HCLS1 HDHD2 HECTD3 HECTD4 HEG1 HGFAC HGS HHIP HLA-A HLA-B HLA-C HLA-DRB1 HMCN1 HMCN2 HMGB1 HNRNPA1 HNRNPA2B1 HNRNPC HNRNPH1 HNRNPK HNRNPU HOOK3 HP HPR HPRT1 HPSE HPX HRG HRNR HSD17B4 HSP90AA1 HSP90AB1 HSP90B1 HSPA4 HSPA5 HSPA8 HSPA9 HSPB1 HSPD1 HSPE1 HSPG2 HTRA1 HTT HUWE1 HYAL1 HYOU1 IARS1 ICAM1 ICAM2 ICAM3 IDH1 IFI35 IGF2 IGF2BP2 IGF2R IGFALS IGFBP2 IGFBP3 IGFBP4 IGFBP5 IGFBP6 IGFBP7 IGL IGLL1 IGLL5 IGSF8 IHH IL1RAP IL6ST ILK IMPDH2 INF2 INHBC INHBE INPP5A INSR IPO5 IQGAP1 IQGAP2 ISLR ISOC1 IST1 ITGA1 ITGA11 ITGA2 ITGA2B ITGA4 ITGA5 ITGA6 ITGA7 ITGAL ITGAM ITGAV ITGB1 ITGB2 ITGB3 ITGB5 ITIH1 ITIH2 ITIH3 ITIH4 ITLN1 ITM2B JAK1 JAM3 JCHAIN KALRN KCTD12 KEL KIAA1549 KIF2A KIF5B KLKB1 KMT2C KNG1 KPNB1 KPRP KRAS KRT1 KRT10 KRT14 KRT16 KRT17 KRT2 KRT33A KRT36 KRT5 KRT6A KRT6B KRT77 KRT78 KRT9 KRTDAP KTN1 L1CAM LAMA2 LAMA3 LAMA4 LAMA5 LAMB1 LAMB2 LAMB3 LAMC1 LAMC2 LAMC3 LAMP1 LAMP2 LAMTOR1 LAMTOR3 LAMTOR5 LAP3 LASP1 LBP LCAT LCK LCN2 LCP1 LCP2 LDHA LDHB LDLR LFNG LGALS1 LGALS3 LGALS3BP LGALS7 LGALS9 LGALSL LHFPL2 LIMS1 LIPC LIPG LMAN1 LMAN2 LMNA LMNB1 LNPEP LOC102723407 LOC102724971 LPA LPL LPP LRBA LRG1 LRP1 LRRC32 LRRC57 LRSAM1 LSM3 LSP1 LSR LTA4H LTBP1 LTF LUM LY6G6F LY96 LYN LYVE1 LYZ M6PR MACF1 MADCAM1 MADD MAGED2 MAMDC2 MAN1A1 MAN2A1 MAN2A2 MANF MAP1A MAP2K2 MAP3K5 MAP3K7 MAPK1 MAPK14 MAPRE1 MAPRE2 MARCHF8 MARCKSL1 MARCO MASP1 MASP2 MAT2A MATN2 MAVS MBL2 MBLAC2 MCAM MDH1 MDH2 MEGF8 MEP1A MET METRNL MFAP4 MFAP5 MFGE8 MGAT1 MGLL MIF MINDY1 MINPP1 MLEC MME MMP2 MMP9 MMRN1 MMRN2 MOGS MPL MPO MPP1 MPST MRC2 MSN MST1 MTAP MTHFD1 MTPN MTSS1 MTTP MUC1 MUC16 MUC2 MUC5B MUC6 MVP MXRA5 MYCBP2 MYCT1 MYDGF MYH9 MYL4 MYL6 MYL9 MYLK MYO18A MYO1C MYO1F MYO1G MYO5A NAGLU NAP1L1 NAP1L4 NAPA NAPG NBEAL2 NCAM1 NCAN NCK2 NCKAP1 NCKAP1L NCKIPSD NCSTN NECTIN2 NEDD4 NEK9 NEXN NHERF1 NHERF2 NHLRC2 NID1 NID2 NIF3L1 NME3 NOTCH1 NOTCH2 NOTCH3 NOTCH4 NOTUM NPEPPS NPTX1 NPTX2 NRAS NRBP1 NRGN NRP1 NSF NSFL1C NSUN5 NT5E NUCB1 NUMA1 NUMB OAF OIT3 OLA1 OLFM1 OLFM2 OLFM4 OLFML3 ORM1 ORM2 OSTF1 OTUB1 P2RX1 P4HB PA2G4 PABPC1 PACSIN2 PAFAH1B1 PAFAH1B2 PAICS PAK2 PARK7 PARVB PCBP1 PCBP2 PCDH12 PCDH18 PCDHGC3 PCMT1 PCOLCE PCSK6 PCSK9 PCYOX1 PCYOX1L PDCD10 PDCD6 PDCD6IP PDE3A PDE5A PDGFB PDGFRB PDIA3 PDIA4 PDIA5 PDIA6 PDLIM1 PDLIM5 PDLIM7 PEAR1 PEBP1 PECAM1 PEF1 PEPD PF4 PF4V1 PFDN6 PFKL PFKM PFKP PFN1 PGAM1 PGD PGK1 PGLS PGLYRP1 PGLYRP2 PGM1 PGRMC1 PHB1 PI16 PI4K2A PI4KA PIGR PIN1 PIP PIP4K2A PITHD1 PKD1 PKHD1L1 PKLR PKM PLA2G12B PLA2G4A PLA2G7 PLAT PLCB3 PLEC PLEK PLEKHO2 PLG PLIN1 PLIN4 PLOD1 PLS3 PLTP PLVAP PLXDC1 PLXDC2 PLXNA4 PLXNB1 PLXNB2 PLXNB3 PM20D1 PNP PODXL PON1 PON3 POSTN PPA1 PPBP PPIA PPIB PPM1A PPM1F PPP1CA PPP1R12A PPP2R1A PPP3CA PPP6C PPP6R1 PRDX1 PRDX2 PRDX4 PRDX5 PRDX6 PRG2 PRG4 PRKAA1 PRKACA PRKACB PRKAR1A PRKAR2B PRKCA PRKCB PRKCD PRKCSH PRKDC PRKG1 PROC PROCR PROS1 PROSER2 PROZ PRPS1 PRPS2 PRPSAP1 PRPSAP2 PRSS23 PRTN3 PRUNE1 PSAP PSMA1 PSMA2 PSMA3 PSMA4 PSMA5 PSMA6 PSMA7 PSMB1 PSMB10 PSMB2 PSMB3 PSMB4 PSMB5 PSMB6 PSMB7 PSMB9 PSMC1 PSMC2 PSMC3 PSMC4 PSMC5 PSMC6 PSMD1 PSMD10 PSMD11 PSMD12 PSMD13 PSMD14 PSMD2 PSMD3 PSMD4 PSMD5 PSMD6 PSMD7 PSMD9 PSME1 PSME2 PSTPIP2 PTBP1 PTGDS PTGES3 PTGFRN PTGS1 PTK2B PTPN11 PTPN12 PTPN23 PTPN6 PTPN7 PTPRA PTPRB PTPRC PTPRCAP PTPRF PTPRG PTPRJ PTPRS PTPRZ1 PTTG1IP PTX3 PURA PXDN PYCR3 PYGB PYGL PYGM PZP QSOX1 RAB10 RAB11B RAB13 RAB14 RAB18 RAB1A RAB1B RAB21 RAB27B RAB2A RAB31 RAB32 RAB35 RAB37 RAB4A RAB4B RAB5A RAB5B RAB5C RAB6A RAB6B RAB7A RAB8A RAB8B RABEP1 RABIF RAC1 RAC2 RACK1 RAD23B RALA RALB RALGAPB RAN RAP1A RAP1B RAP1GAP2 RAP2B RARRES2 RARS1 RASA1 RASA3 RASAL3 RASGRP2 RBP4 RDH11 RDX RECK REEP5 RELN RENBP RETN RFFL RGS10 RGS18 RGS19 RGS6 RHBDF2 RHOA RHOC RHOF RHOG RIPOR3 RNASE4 RNF11 RNH1 ROCK1 ROCK2 RP2 RPIA RPL12 RPL13 RPL13A RPL14 RPL18 RPL18A RPL3 RPL4 RPL6 RPL7 RPL7A RPL8 RPLP2 RPS12 RPS13 RPS16 RPS18 RPS2 RPS20 RPS23 RPS3 RPS3A RPS4X RPS6 RPS7 RPS8 RPSA RRAS RRBP1 RSU1 RTCB RTN4 RUFY1 RUVBL1 RUVBL2 S100A10 S100A11 S100A12 S100A4 S100A6 S100A7 S100A8 S100A9 SAA1 SAA2 SAA2-SAA4 SACM1L SAR1A SBSN SCAMP2 SDCBP SDF4 SDK1 SDK2 SEC13 SEC31A SELE SELENBP1 SELL SELP SELPLG SEMA7A SEPTIN11 SEPTIN5 SEPTIN6 SEPTIN7 SEPTIN9 SERBP1 SERPINA1 SERPINA10 SERPINA11 SERPINA3 SERPINA4 SERPINA5 SERPINA6 SERPINA7 SERPINB1 SERPINB3 SERPINB6 SERPINB9 SERPINC1 SERPIND1 SERPINE2 SERPINF1 SERPINF2 SERPING1 SFTPB SFTPD SH3BGRL SH3BGRL2 SH3BGRL3 SH3GL1 SH3GLB2 SHBG SHMT1 SIL1 SKAP2 SLA2 SLC11A2 SLC1A5 SLC25A5 SLC2A1 SLC2A3 SLC2A4 SLC30A1 SLC38A10 SLC3A2 SLC44A1 SLC44A2 SLC4A1 SLC7A1 SLC7A5 SLFN14 SMTN SNAP23 SNAP29 SNCA SND1 SNED1 SNTB1 SNX12 SNX17 SNX3 SOD1 SOD2 SOD3 SORD SORL1 SORT1 SPARC SPARCL1 SPCS2 SPN SPP2 SPTA1 SPTAN1 SPTB SPTBN1 SRC SRGN SRI SSC4D SSC5D ST13 ST3GAL6 ST6GAL1 ST6GALNAC1 ST8SIA4 STAB1 STAB2 STAM STAT3 STAT5B STEAP3 STIP1 STK10 STK24 STK26 STK38 STK4 STOM STRAP STRN STUB1 STX11 STX12 STX4 STX7 STXBP1 STXBP2 STXBP3 STXBP5 SULT1A1 SUSD1 SUSD3 SVEP1 SVIP SYK SYTL4 TAGLN2 TALDO1 TAOK1 TAOK3 TARDBP TBCA TBCB TBXAS1 TC2N TCP1 TEK TF TFF3 TFG TFPI TFRC TG TGFB1 TGFB1I1 TGFBI TGM2 TGM3 THBS1 THBS2 THBS3 THBS4 TIMP1 TIMP3 TJP2 TKT TLN1 TMC6 TMC8 TMED10 TMEM109 TMEM212 TMEM9B TMOD1 TMOD3 TMSB10 TMSB4X TNC TNFSF10 TNIK TNN TNPO1 TNXB TOR3A TPI1 TPM1 TPM2 TPM3 TPM4 TPP2 TPT1 TRAF6 TREML1 TRIM21 TRIM58 TRPC6 TSC22D4 TSG101 TSKU TSN TSPAN14 TSPAN15 TSPAN18 TSPAN32 TSPAN33 TSPAN9 TTN TTR TTYH3 TUBA1B TUBA1C TUBA4A TUBA8 TUBB TUBB1 TUBB3 TUBB4B TUBG1 TWF2 TXN TXNDC5 TXNL1 TYMP UACA UBA1 UBA7 UBASH3B UBE2L3 UBE2N UBE2O UBE2V1 UBL4A UBR4 UBXN6 UFC1 UGGT1 UGP2 UMOD UNC13D UNC45A UPF1 UROD USP14 USP15 USP8 USP9X UTRN VAMP7 VAMP8 VAPB VARS1 VASN VASP VAT1 VAV1 VCAM1 VCAN VCL VCP VIM VNN1 VNN2 VPS11 VPS13C VPS16 VPS18 VPS28 VPS35 VPS37C VPS45 VPS4B VSIR VTA1 VTI1B VTN VWA5A VWF WARS1 WAS WASF2 WDR1 WDR26 WDR37 WDR44 WDR81 WDR91 WNK1 XPNPEP1 XPNPEP2 XPO1 XPO7 YARS1 YES1 YWHAB YWHAE YWHAG YWHAH YWHAQ YWHAZ ZNF185 ZYX ZZEF1

Column: aging-17-8-206292-s003.xls-Table_S2c-Unnamed_1
Genes (666): A1BG A2M ABCB9 ABI1 ABI3BP ABRACL ACAN ACLY ACTB ACTG1 ACTN1 ACTR2 ACTR3 ADAM10 ADAMDEC1 ADD2 ADGRF5 ADGRG6 ADIPOQ AFM AGRN AGT AHSG AKAP12 ALAD ALB ALDOA ALOX12 AMBP AMY2B ANG ANGPTL2 ANGPTL3 ANGPTL6 ANGPTL8 ANK1 ANO6 ANPEP ANTXR1 ANTXR2 ANXA1 ANXA11 ANXA4 ANXA7 APCS APEH APLP1 APMAP APOA1 APOA2 APOA4 APOA5 APOB APOC1 APOC3 APOC4 APOD APOE APOF APOH APOL1 APOM APP ARF6 ARHGDIB ARPC1B ARPC2 ARPC3 ARPC5 ASAP2 ASPN ATP2A3 ATRN AZGP1 AZU1 B2M BASP1 BCHE BIN2 BPIFB1 BSG C1QA C1QB C1QC C1QTNF3 C1R C1RL C1S C1orf56 C2 C3 C4A C4B C4BPA C4BPB C5 C6 C7 C8A C8B C8G C9 CA1 CA2 CALML5 CALR CAMP CAP1 CAPNS1 CAPZA1 CAPZA2 CAPZB CASP3 CAT CAVIN2 CCT2 CCT3 CCT4 CCT5 CCT6A CCT7 CCT8 CD109 CD14 CD151 CD226 CD248 CD34 CD36 CD37 CD4 CD44 CD47 CD53 CD55 CD59 CD5L CD63 CD81 CD9 CD99 CDC42 CDH5 CDHR2 CEMIP CES1 CETP CFD CFH CFHR1 CFHR2 CFHR4 CFHR5 CFI CFL1 CFP CILP CLDN5 CLEC1B CLEC3B CLIC1 CLIC4 CLINT1 CLTA CLTC CLU CNDP1 CNN2 CNPY3 COL18A1 COL1A1 COL1A2 COL2A1 COL4A1 COL4A2 COL6A1 COL6A2 COL6A3 COLEC10 COLEC11 COMP COPA CORO1A CORO1B CORO1C COTL1 CP CPB2 CPN1 CPN2 CRISP3 CRTAC1 CTSG CYFIP1 DBH DBNL DCD DCTN1 DCTN2 DEFA1 DIAPH1 DMTN DNM1 DNM1L DNM2 DOK2 DPYSL2 DSTN ECE1 ECM1 EFEMP1 EHD1 EHD3 EMILIN1 ENO1 EPB41 EPB42 EPX F10 F11 F11R F12 F13A1 F13B F2 F5 F7 F8 F9 FAM151A FAT1 FBLN1 FBN1 FCAMR FCER1G FCGBP FCN1 FCN2 FCN3 FERMT3 FETUB FGA FGB FGFBP2 FGG FGL1 FGL2 FHL1 FHOD1 FKBP15 FKBP1A FLNA FLNB FLOT1 FLOT2 FN1 FSTL1 FYB1 FYN G6PD GANAB GAPDH GC GDI1 GDI2 GGA1 GLIPR2 GLUL GNAI2 GNAQ GNAZ GNB1 GNB2 GNB4 GNG11 GNG5 GNPTG GOLM1 GP1BA GP1BB GP5 GP6 GP9 GPI GPLD1 GPX1 GPX3 GRB2 GRN GSN GSTO1 GSTP1 H4C1 HABP2 HBA1 HBB HBD HBG1 HBG2 HEG1 HGFAC HLA-A HLA-B HLA-C HMCN1 HMCN2 HP HPR HPX HRG HRNR HSP90AA1 HSP90AB1 HSP90B1 HSPA5 HSPA8 HSPB1 HSPG2 HTRA1 ICAM1 ICAM2 ICAM3 IGFALS IGFBP3 IGLL1 IGLL5 ILK INF2 INHBC INHBE ITGA11 ITGA2 ITGA2B ITGA5 ITGA6 ITGB1 ITGB2 ITGB3 ITIH1 ITIH2 ITIH3 ITIH4 ITLN1 JAM3 JCHAIN KCTD12 KIAA1549 KIF2A KLKB1 KNG1 KRT1 KRT10 KRT14 KRT16 KRT2 KRT5 KRT6C KRT9 KRTDAP KTN1 LAMA2 LAMB1 LAMB2 LAMC1 LAMP2 LAMTOR1 LBP LCAT LCP1 LDHA LDHB LDLR LGALS3 LGALS3BP LGALSL LIMS1 LIPC LMAN2 LMNB1 LOC102723407 LOC102724971 LPA LPL LRG1 LRP1 LRRC32 LTBP1 LTF LUM LY6G6F LY96 LYN MAPRE2 MARCO MASP1 MASP2 MAVS MBL2 MFAP4 MFAP5 MFGE8 MIF MMP9 MMRN1 MMRN2 MPP1 MSN MST1 MTPN MTTP MUC1 MUC2 MUC5B MUC6 MVP MYCT1 MYH9 MYL6 MYL9 MYO18A MYO1C NAP1L1 NAPA NBEAL2 NCKAP1L NEDD8 NHERF1 NID1 NOTCH1 NOTCH2 NOTCH3 NRGN NUCB1 OIT3 ORM1 ORM2 P4HB PACSIN2 PAFAH1B2 PARK7 PARVB PCBP1 PCMT1 PCSK6 PCSK9 PCYOX1 PCYOX1L PDCD10 PDCD6 PDCD6IP PDE3A PDIA3 PDLIM1 PEAR1 PECAM1 PEPD PF4 PF4V1 PFKL PFKP PFN1 PGD PGK1 PGLYRP2 PI16 PIGR PKD1 PKHD1L1 PKLR PKM PLA2G7 PLEC PLEK PLG PLP2 PLTP PLXDC2 PLXNB2 PNP PODXL PON1 PON3 POSTN PPBP PPIA PPIB PPP2R1A PRDX1 PRDX2 PRDX6 PRG2 PRG4 PRKAR1A PRKCB PROS1 PRPS2 PRSS3 PSMA1 PSMA2 PSMA3 PSMA4 PSMA6 PSMA7 PSMC2 PSMD7 PTPRB PTPRC PTPRJ PTPRZ1 PTTG1IP PTX3 PXDN PYGB PZP RAB10 RAB14 RAB1B RAB21 RAB27B RAB5C RAB6B RAB7A RAB8A RAC1 RAC2 RALB RAN RAP1B RAP2B RASA3 RASGRP2 RBP4 RELN RHOA ROCK2 RPL14 RSU1 RUNDC3A RUVBL1 S100A4 S100A7 S100A8 S100A9 SAA1 SAA2 SAA2-SAA4 SDCBP SDF4 SELL SELP SELPLG SEPTIN11 SEPTIN5 SEPTIN6 SEPTIN7 SERPINA1 SERPINA10 SERPINA3 SERPINA4 SERPINA5 SERPINA6 SERPINA7 SERPINB1 SERPINC1 SERPIND1 SERPINF1 SERPINF2 SERPING1 SFTPD SH3BGRL SH3BGRL3 SHBG SLC2A1 SLC2A3 SLC44A1 SLC4A1 SMIM1 SNAP23 SNCA SORD SPARCL1 SPN SPP2 SPTA1 SPTB SPTBN1 SRC SRGN SRI SSC5D ST6GALNAC1 STEAP3 STIP1 STOM STX11 STX7 STXBP2 SUSD1 SVEP1 SYTL4 TAGLN2 TALDO1 TAOK1 TAOK3 TCP1 TF TFPI TFRC TGFB1 TGFBI TGM2 THBS1 THBS3 THBS4 TKT TLN1 TMOD3 TMSB4X TNC TNN TNXB TPI1 TPM1 TPM3 TPM4 TPP2 TRIM58 TSPAN14 TSPAN2 TSPAN9 TTLL13 TTR TTYH3 TUBA1A TUBA1B TUBA1C TUBA4A TUBA8 TUBB TUBB1 TUBB4B TXN TXNDC5 TYMP UBE2V1 UBR4 UFC1 UGGT1 UGP2 UNC13D VASP VCAM1 VCAN VCL VCP VNN1 VTN VWF WDR1 YWHAB YWHAE YWHAG YWHAH YWHAQ YWHAZ ZYX
